Paper: PMC12520472
Gene lists read by software from the paper's tables and supplementary files (Rummagene). Names were converted to human gene symbols, whatever the organism studied; row order is not kept.

Column: ADVS-12-e13288-s001.docx-0-GM-CSF
Genes (5): IL6 LGALS3 IGF1 HGF TNF
